Paper: PMC7062300
Gene lists read by software from the paper's tables and supplementary files (Rummagene). Names were converted to human gene symbols, whatever the organism studied; row order is not kept.

Column: v1.xml-Table_1-Gene_ID
Genes (18): ADCY10 ANKAR CALM1 CALML3 CDH18 DBNL DOCK8 DSP EEF1A1 EEF2 ETFB HSPA5 POLG RAB10 RPP40 SFSWAP TNS3 UBE2U
